Paper: PMC6752726
Source: Rummagene, which extracts columns of genes from supplementary tables. Genes are given as human symbols even where the study used another organism, and not in the table's order.

Column: NIHMS1528316-supplement-Supplementary_Table_7.xlsx-Sheet1-GeneName; NIHMS1528316-supplement-Supplementary_Table_7.xlsx-Sheet1-EnsID
Caption: of pCHi-C interaction data depends on the restriction sites in the genome (Figure 3b; **Supplementary Table 7**)
Genes (106): ACSS2, ACVRL1, ADIPOQ, AGXT2, AMACR, ANKRD33, AOC2, AOC3, AP3D1, APPL2, ARAP1, ATRAID, BLVRB, BTBD19, C12orf75, CARM1, CEBPD, CLEC3B, COL5A3, COL6A1, CYREN, DNMT1, DOT1L, DPM1, DUSP4, ERFE, EXOSC7, FADS1, FADS2, FGL1, FTH1, FUT5, GGT1, GGT7, GLUL, GLYCTK, GNG11, GNG8, HNRNPL, HOOK2, HOXC6, HOXC9, IRF2BPL, ITM2B, JUNB, KCNB1, KCNIP2, KRTAP1-5, KRTAP3-1, LDB3, LIPE, LRRC8D, MAOA, MAP1S, MLXIPL, MOCS3, MRO, MT1X, NDUFA11, NFATC3, NIF3L1, NOP53, NRM, PDGFC, PIM3, PLAAT3, PLAC9, PLAUR, PLEC, PLEKHG2, PLIN2, PLXND1, PPL, PPP1R18, PRMT8, PTCH2, RASAL3, RDH8, RGMB, RNASE11, RRAS, S1PR2, SCAF1, SCD, SH3GL3, SH3RF3, SLC5A6, SLIT3, SMAD7, SNAPC4, SPATA32, SPIDR, SPTBN4, STX1A, TCF7L1, THRSP, TMEM140, TNFRSF1B, VMAC, WDR82, WIZ, ZBTB7B, ZEB2, ZFP36, ZNF148, ZNF22

Column: NIHMS1528316-supplement-Supplementary_Table_18.xlsx-Sheet1-Interacting_Bait_Genes
Caption: effect on BMI, and found 24 non-redundant (LD r2 < 0.2) significant GxE SNPs (**Supplementary Table 18**)
Genes (15): ADAMTS15, ADRA2A, CCNJL, CITED4, COL1A1, CRBN, FAM20A, FBXO11, FOXG1, ID4, IGFBP5, NEK9, PENK, THBS2, TTC12

Column: NIHMS1528316-supplement-Supplementary_Table_18.xlsx-Sheet1-Target_Gene
Caption: effect on BMI, and found 24 non-redundant (LD r2 < 0.2) significant GxE SNPs (**Supplementary Table 18**)
Genes (10): ARPP19, C6orf120, CITED4, DLX4, FOXO6, PLIN2, PPP1R21, SETMAR, SGCA, SUMF1

Column: NIHMS1528316-supplement-Supplementary_Table_20.xlsx-Sheet1-Chromatin_Feature
Caption: the 26 (19%) GxE SNPs in lipid-responsive enhancers had functional significance scores of <0.05 (**Supplementary Table 20**)
Genes (23): ATF2, BRCA1, CHD2, E2F6, EZH2, FOSL1, H2AZ1, HNF4A, MYC, NR2C2, RBBP5, RFX5, RXRA, SP2, SP4, SUZ12, TAF7, TCF12, YY1, ZBTB7A, ZKSCAN1, ZNF143, ZNF263

Column: NIHMS1528316-supplement-Supplementary_Table_19.xlsx-Sheet1-Chromatin_Feature
Caption: <0.05, and the predicted impact of the GxE SNPs included differential binding of RXRA (**Supplementary Table 19**)
Genes (11): BRCA1, CTCF, JUN, MAZ, REST, TAF1, TCF12, USF1, USF2, WRNIP1, YY1

Column: NIHMS1528316-supplement-Supplementary_Table_9.xlsx-Sheet1-GeneName
Caption: a single HindIII fragment, these 223 baits represent 323 gene promoters (Supplementary Figure 5; **Supplementary Table 9**)
Genes (211): ACAT1, ACSBG2, ADAM10, ADAM30, ADAMTS15, ADRA2A, AGFG1, AHDC1, AMOTL2, ANXA6, ARHGAP24, ARID1A, ARL5C, ASAP1, ATL2, ATM, ATP2B4, BABAM2, BCL2L1, BCL9L, BUD23, CALCB, CALHM4, CAMK2N1, CCDC80, CCN4, CCNJL, CCR7, CD109, CD52, CHD4, CHMP3, CIBAR1, CITED2, CITED4, CNOT10, COL1A1, COL28A1, COQ7, CRBN, CXCL12, CYP2R1, DHRS3, DIS3L, DNAJC30, DPM2, DPYSL5, DRC10, DUSP4, EBF1, EFCAB11, EIF3G, EIF3J, ELOVL5, EPHB2, ERLIN2, ESYT2, ETHE1, EXOC7, F3, FABP5, FAM20A, FAM217B, FBN1, FBXO11, FEM1C, FILIP1, FOSL2, FOXG1, FOXJ1, FOXN2, FOXN3, FOXR1, FPGS, FRMD5, FST, GAD1, GALR2, GAPDH, GBE1, GCAT, GCM1, GIN1, GLCCI1, GLUL, GLYR1, GPC1, GPR3, H1-0, H2AC17, H2BC17, H3C12, H4C8, HEY2, HK2, HMGCS2, ID3, ID4, IGF1, IGFBP1, IGFBP3, IGFBP5, IL1R1, IL36R, IPO9, ITPRIPL2, KCNMB4, KDM3A, KLF3, KLF9, KLLN, KMT2E, LPP, LRP1, LYST, MAML2, MDN1, MIOS, MOCS2, MRPL33, MRPL36, MRPS30, MRTFA, MYL12B, NDUFS4, NDUFS6, NECTIN3, NEK9, NFATC2, NFIB, NOP2, NPAT, NRIP1, OLFM2, OPTC, OSR2, PAPPA, PDE6A, PENK, PHF3, PLA2G2A, PLAAT5, PLCL1, PLK2, PLPBP, PLXDC1, POU2F2, PPIP5K2, PPP1R3D, PRDM16, PRELP, PTEN, PTPRJ, PYGB, RARA, RASSF4, RBKS, REG4, RNF157, RNF168, RRBP1, RSPH3, RYK, SFPQ, SLC17A5, SLC25A51, SLC26A2, SLC38A2, SMCO1, SNAPC3, SP5, SPATS2L, SPSB1, SRP68, SRSF5, ST3GAL1, STAT6, STK3, STX1A, SYT17, TALDO1, TAPBPL, TARDBP, TBX15, TDP1, TEDDM1, THADA, THBS2, TICAM2, TMED7, TMED7-TICAM2, TMEM270, TMEM67, TMEM92, TPCN1, TPRG1, TTC12, TXNIP, UBE3C, UBN1, UBXN11, UPK2, VAMP1, ZACN, ZDHHC1, ZEB1, ZFP36L2, ZNF32, ZNF500, ZNF575, ZNF703

Column: NIHMS1528316-supplement-Supplementary_Table_9.xlsx-Sheet1-EnsID
Caption: a single HindIII fragment, these 223 baits represent 323 gene promoters (Supplementary Figure 5; **Supplementary Table 9**)
Genes (208): ACAT1, ACSBG2, ADAM10, ADAM30, ADAMTS15, ADRA2A, AGFG1, AHDC1, AMOTL2, ANXA6, ARHGAP24, ARID1A, ARL5C, ASAP1, ATL2, ATM, ATP2B4, BABAM2, BCL2L1, BCL9L, BUD23, CALCB, CALHM4, CAMK2N1, CCDC80, CCN4, CCNJL, CCR7, CD109, CD52, CHD4, CHMP3, CIBAR1, CITED2, CITED4, CNOT10, COL1A1, COL28A1, COQ7, CRBN, CXCL12, CYP2R1, DHRS3, DIS3L, DNAJC30, DPM2, DPYSL5, DRC10, DUSP4, EBF1, EFCAB11, EIF3G, EIF3J, ELOVL5, EPHB2, ERLIN2, ESYT2, ETHE1, EXOC7, F3, FABP5, FAM20A, FAM217B, FBN1, FBXO11, FEM1C, FILIP1, FOSL2, FOXG1, FOXJ1, FOXN2, FOXN3, FOXR1, FPGS, FRMD5, FST, GAD1, GALR2, GAPDH, GBE1, GCAT, GCM1, GIN1, GLCCI1, GLUL, GLYR1, GPC1, GPR3, H1-0, H3C12, H4C8, HEY2, HK2, HMGCS2, ID3, ID4, IGF1, IGFBP1, IGFBP3, IGFBP5, IL1R1, IL36R, IPO9, ITPRIPL2, KCNMB4, KDM3A, KLF3, KLF9, KLLN, KMT2E, LPP, LRP1, LYST, MAML2, MDN1, MIOS, MOCS2, MRPL33, MRPL36, MRPS30, MRTFA, MYL12B, NDUFS4, NDUFS6, NECTIN3, NEK9, NFATC2, NFIB, NOP2, NPAT, NRIP1, OLFM2, OPTC, OSR2, PAPPA, PDE6A, PENK, PHF3, PLA2G2A, PLAAT5, PLCL1, PLK2, PLPBP, PLXDC1, POU2F2, PPIP5K2, PPP1R3D, PRDM16, PRELP, PTEN, PTPRJ, PYGB, RARA, RASSF4, RBKS, REG4, RNF157, RNF168, RRBP1, RSPH3, RYK, SFPQ, SLC17A5, SLC25A51, SLC26A2, SLC38A2, SMCO1, SNAPC3, SP5, SPATS2L, SPSB1, SRP68, SRSF5, ST3GAL1, STAT6, STK3, STX1A, SYT17, TALDO1, TAPBPL, TARDBP, TBX15, TDP1, TEDDM1, THADA, THBS2, TICAM2, TMED7, TMED7-TICAM2, TMEM270, TMEM67, TMEM92, TPCN1, TPRG1, TTC12, UBE3C, UBN1, UBXN11, UPK2, VAMP1, ZACN, ZDHHC1, ZEB1, ZFP36L2, ZNF32, ZNF500, ZNF575, ZNF703
